Paper: PMC10604137
Gene lists read by software from the paper's tables and supplementary files (Rummagene). Names were converted to human gene symbols, whatever the organism studied; row order is not kept.

Column: biomedicines-11-02791.nxml--Interleukins
Caption: IL-1 RA and IL-6 were higher in the subgroup with IR (p < 0.001) (**Table 4**)  Comparison of the interleukin levels according to the HOMA-IR indexIL-1aIL-1bIL-1 RAIL-2IL-3IL-4IL-5IL-6IL-7IL-8IL-9IL-10IL-12IL-13IL-15IL-17AIL-17E/IL-25IL-17FIL-18IL-22IL-27
Genes (15): IL17A, IL4, IL9, IL10, IL6, IL3, IL2, IL13, IL18, IL5, IL17F, IL22, IL27, IL15, IL7
